Paper: PMC10139981 (part 2 of 2)
Gene lists read by software from the paper's tables and supplementary files (Rummagene). Names were converted to human gene symbols, whatever the organism studied; row order is not kept.

Column: mmc5.xlsx-KEGG_TIP60_up-Table_S4_KEGG_pathways_associated_with_up-regulated_genes_by_TIP60_siRNAs_related_to_Figure_3D; mmc5.xlsx-GO_TIP60_up-Table_S4_GO_terms_associated_with_up-regulated_genes_by_TIP60_siRNAs_TOP50_related_to_Figure_3D
Genes (519): MPDU1 CAV1 KRIT1 SACK1H PRPF4 NCOA5 RASAL2 CYB5R3 BCORL1 TTF2 PCNX3 KRTAP2-3 ANAPC2 BTG2 HELZ2 FRMD8 NIPAL2 TENT5B SLC35A4 HSPG2 NFS1 CMTR1 DARS2 KLHDC10 CITED2 RHOF PLXNB2 NUDT15 TAF2 RAP2B LAS1L POLR2J3 UBE4A SOX4 DGCR2 TRAF3 FN1 FOXQ1 POLR1A NLN ADGRE5 AMBRA1 ARID3A NCOR2 PPT1 SCAMP2 SPATA2 MLEC TMEM127 QTRT1 PSD4 KRT19 ABCC5 TNIP1 VTI1B MTRR MAP4K4 TP53I3 SNX19 PLEKHM2 WDR24 FUBP3 FAM53C UNC13B RIPK1 ARFGAP2 TTI1 MAPRE2 AHR SMARCD1 GOLIM4 BAIAP2 URB1 ANKRD52 ISY1 ZSCAN25 HIF1AN ASXL1 FASN PIK3R2 KIF3B MYO10 ZNF704 UBAP2L EPPK1 SUCLG2 PFKL CAVIN1 POLR2A EZR STARD7 TLE3 DCAF1 PEX26 MAN2B1 SLC43A2 RPAP1 ZNF268 PRRC2C FKRP PLXNA1 SPTLC2 YLPM1 BLCAP MT-ATP6 HTT PGGT1B PHRF1 SH3GL1 IRAG1 BRPF3 TAF4B BAP1 LFNG CYTH1 NLRX1 SYK ARMC5 MIDN SFPQ AARS2 HSP90AB1 PRRC2B HECTD4 ZBTB7C TRIB1 SLC7A2 TSLIG3B OAS3 TRAPPC10 NCDN SLC25A44 SLC22A5 YBX1 ACACA TOM1L2 EARS2 NSF MMP24OS H2AC6 ZBTB3 CHERP PARP1 CRYBG3 NOP9 MARVELD1 LANCL2 TBC1D9B QTRT2 RAB1B MT-ND5 ANKRD40 LARS2 PIEZO1 XPO6 ERAL1 HSPA1B ALDH4A1 ZNF608 CEMIP2 DCAF8 JUND TNFAIP1 UBAP2 MCM9 SERINC2 SLC36A1 CASC3 LMNA ZC3H13 PUM1 SLC35D1 TNS3 ANKFY1 SHROOM3 TUBB4B CABIN1 C6orf89 CARNMT1 MAP2K3 PITHD1 GCN1 PERP TASOR2 DNAJC11 TTC4 KDM3B IPO7 MTOR TRRAP PIGG FAM222B ERCC6L2 SYTL2 GPATCH8 SUMO3 PDGFA B4GALT5 SGPL1 TCOF1 FRS2 NUDT16 PLCD3 NASP ZDHHC7 PHACTR2 DDX3X SZRD1 PHLDB2 GPR157 ISG20L2 TOB1 FRMD5 RHOB DHX33 BMS1 LTBP2 FITM2 ANGEL1 TSPAN2 SLC12A2 POU2F1 CCM2 RBM14 CHD8 SNN CRY2 MED23 NBEAL2 DPYSL3 TYW3 COQ7 NOL6 EFCAB14 EFR3A DLG5 JUN YPEL2 TJP1 MARK2 MORC2 PITPNB EPC1 TRIM28 SCARA3 ADAR SUPT16H KRT15 TNFRSF10D CSDE1 MICAL3 SLC2A6 ZSWIM5 ZNF385A PTPN14 NRP2 RNF26 TMEM97 RNPEPL1 NAT10 CGN PLEC SAFB2 NANOS1 POLG ASCC3 FLII EP400 MEN1 SHROOM2 ELF4 TBX3 SON SH3BP5L BIK RBM38 AMMECR1 SIRT5 AP1B1 GTF3C2 PPRC1 PRMT6 TECPR2 MAP3K14 FGFR1 CCNK SETD1A UGCG AP5S1 APBB2 ADPRHL1 NPLOC4 SLC29A1 INTS3 ZNFX1 PIK3C2B MAU2 FBXO21 PPIL2 ATRIP FTSJ3 PAN2 RCBTB2 ITGB8 LMLN BTBD2 ZNF837 SLC9A6 VCL ELAC2 TARS2 NUP214 SCFD2 GRWD1 TACSTD2 GALNT10 GEN1 KLHL21 TRIP12 PDCD11 SFSWAP TYK2 NFKB1 UNG AREL1 ZNF91 SNX12 TTLL5 CRIM1 GNA12 PIP5K1C PPP2R1A GRN KRT23 HMGA2 QARS1 H2BC5 CDKN2B C1orf116 DYNLL2 ATP10D PSKH1 EHD1 NOTCH1 MYC AGK RNF44 NKX3-1 GBF1 MCL1 MYOF UBE2V1 KLF6 BLTP2 RAVER1 ALS2CL KCTD2 PFAS IBA57 CRYBG2 ZDHHC9 FOSL2 EMP1 TUBGCP6 AXIN2 CNNM3 METTL8 TRAFD1 LOXL4 OGDH MYCBP OPA3 SCNN1A SARS2 CD82 UTP20 ZNF644 RALGAPA1 DHX57 PABPC4 MFAP1 INTS5 CLPB RCC1L NACC2 REXO4 ZCCHC24 FBXO33 TGFBI DNAJC30 IGF2BP1 CUX1 ZCCHC3 EIF4G1 ANKRD17 FARP2 SDHA SYNCRIP HNRNPH1 DPP3 IGFBP3 AAR2 CCDC97 NHERF1 RBM15B RXYLT1 DHX38 MT-ND4 BIRC3 NUP188 SIDT2 ZER1 SMAD7 FOXP4 AAAS AKT2 ZNF525 MCC CDK2AP1 ECSIT PITRM1 NOLC1 FBXL18 CIRBP KIAA0319L HCFC1 MEPCE CYB5D2 UBIAD1 BRD2 LRRC57 ZC3HAV1 DHCR7 TNFAIP3 COTL1 NR2F1 ANKEF1 CDK12 TAX1BP3 ELP1 ACSL5 SVIL PIK3R4 PTBP1 WWC1 PRF1 ATXN1L INTS1 CYB561A3 CTNND1 MED24 TP53INP2 EFNB1 PPIF SLC39A11 WIZ RBBP5 KLK10 H2BC12 SMARCA2 CAMKK2 FAM120B CDK6 POM121C CIZ1 LTBP3 BAMBI MT-ND2 CTR9 ACTN4 EPAS1 HUWE1 ARHGAP23 TUBB EDC3 OCRL NETO2 ZC3H18 ZNF280C WDCP SF3B3 MARCHF8 DAG1 MAPKAP1 ZFP36L1 RUNX2 BMP4 RNF38 TTPAL PCTP DHCR24 NECTIN1 EI24 KIAA0513 MUL1 TENM3 CAD EYA3 ATP6V1A BCL9L GPC1 BOD1L1 BAZ2A VPS39 BCL2L1 PIK3R3 MCM3AP MTG2 WDR7 KIAA1143 DCP1A TTC27 TUBGCP5 ZNF845 IFTAP ASF1B NRDE2 ZDHHC5 POM121

Column: mmc3.xlsx-Top_100_Codependencies-Table_S2_Top_100_co-dependencies_CRISPR_DepMap_22Q2_Public_Score_Chronos_related_to_Figure_2J
Caption: genes from the data of MRGBP-dependency score (Pearson correlation). See also Figure S2H and **Table S2**  Table S2. Top 100 co-dependencies (CRISPR, DepMap 22Q2 Public+Score, Chronos), related to Figure 2J
Genes (101): ZBTB45 SLC25A22 PSMB7 SLC33A2 ESF1 MDM2 DUSP22 ABHD11 PPP4R2 MST1 ADAMTS7 POLR3A GPBP1L1 ACD TUBA4A TRAPPC3 SLCO4A1 TPRKB CD53 H2BC11 ZMYND8 VWA3B TIMM9 DDX27 PDCD2 UTP6 H2AC20 PKD1 CENPN DDX20 MORF4L1 ISY1 MRGBP PGBD2 BRD8 COPS3 PES1 RIOK2 KRT18 C8orf33 TINF2 ABCE1 ATP5PB SKA3 POLR1B GGPS1 PCID2 PLAAT3 RARS1 SHLD2 H1-4 SRP54 PPP1R15B ZNF695 UTP14A H2AZ1 JPT2 ARMC12 C17orf58 VPS41 PALD1 EXOSC5 PYM1 DNAJC9 NGDN IMP4 PPM1D SCRT1 SMC4 TERF1 NUP58 EP400 MRGPRF LRWD1 TTK ZNF611 GSDMD OVCA2 RCC1 DCLRE1B ITPRIPL1 H2AC4 RAP2A EIF3H PDCL3 ZNF250 OPRL1 SACM1L UBE2Q1 MZF1 ZNF425 ALG11 PCMTD2 NIPAL2 SAXO4 PTK6 RIPK3 PSMC4 LSM5 NCBP1 ANAPC10

Column: mmc3.xlsx-Top_100_Codependencies-Unnamed_3
Genes (101): NME6 NDUFS5 UBE2O PALD1 ZNF425 ARL2 GJA10 GFM2 ATP5PB TPR PABPC3 NDUFB3 FAAP20 NDUFA1 KANSL2 NDUFS7 TRAPPC8 EXOSC5 SSBP1 SCNN1D C8orf33 COQ6 MRPL30 TTLL4 GFI1 RITA1 ZNF695 MEAF6 TFB2M GNLY ING3 NDUFS8 PTCD3 VARS2 TTK MST1 MRPS33 NT5C1A LARS2 ATP5F1A TNFRSF12A GALNTL5 POLRMT ARGLU1 SH2D2A MRGBP MYO3B H1-2 SPRYD3 DAP3 NELFA ISCA1 YY1 MORF4L1 NDUFS1 EP400 MAT2A BRD8 ZFP57 POLR1B RRP12 NGDN PCDH20 ACD CCDC150 EEF1E1 DYNLT5 WDR12 VPS9D1 BUD13 SF3B1 RNF5 CRACR2B PGLYRP3 YARS1 CSN1S1 IGBP1 TXNL4B ANAPC10 ARSA MSL1 H1-4 H2AZ1 EPC1 HSPA9 TOR1AIP2 MRPS25 VCPKMT NDUFV1 INTS12 H2AC20 QRSL1 DNAJA1 MRPS2 TATDN3 PES1 MZF1 MRPL52 UTP14A MTIF3 MAK16

Column: mmc3.xlsx-Top_100_Codependencies-Unnamed_6
Genes (101): ARCN1 KAT5 RPS24 TCP1 MED4 PRPF4 AHCTF1 NOL6 ANAPC11 AK6 LSM10 UBE2I PSMC4 BUD23 MATCAP2 NOC4L RPL5 NIP7 NUTF2 POLR3F WDR33 LLPH NUP214 PSMC5 TTK LTV1 MCRS1 VMA22 RBMX2 GTF2F1 NCAPH STX5 APOLD1 CENPL NSA2 MED27 NUF2 GINS4 TRAPPC11 PSMC3 PSMA4 TEDC2 CINP DSN1 PPIL2 SEC13 USP39 HAUS2 OIP5 HARS1 ELOC SRP54 AIRIM MARS2 COPS3 ATP6V1C1 TAF1 HMGB1 POMP SKP1 CCNK MIPEP HEATR1 KRT8 HSPA9 SNRNP35 AFG2B PLRG1 RPP30 GTF2B GTF2E2 ESS2 KNL1 POLA2 PSMD11 NEDD8 ATP6V0D1 UPF1 RPTOR ATP6V1D ISCU HACL1 MRPL19 BANP EIF3I DHX33 TAMM41 MAJIN LSM4 GOSR2 STX18 RBM22 UVRAG WDR75 RPL35A RPL18 CATSPERH POLD1 PSG4 POLR2G DPAGT1

Column: mmc3.xlsx-Top_100_Codependencies-Unnamed_9
Genes (101): EBF1 CDK5 KCMF1 SQOR FANCA EED NEURL4 MLLT1 PKN2 TEDC1 EMSY BCL2 ZSWIM5 ZNF211 DNAJB6 MRGBP LSM12 CEP164 MEN1 KMT2A SGO1 CCM2 MYBPHL ARHGAP45 OAZ1 MED23 NFE2L2 WDR91 UBR4 ATXN2L ZC3H13 CAPG SUPT20H SIN3B PHF12 GATAD1 FANCD2 ELOF1 ACP1 POLR3D STMN4 MORF4L1 KDM5A LKAAEAR1 ADAM30 HAO2 BLMH DOK1 SIK3 FNIP1 PPM1D ZMYND8 ESS2 BCAR1 RPS6KB1 MBD2 CD79A TCF3 MED15 CDCA5 ZNF746 FANCB MED13 GSS CRIP2 SUPT7L SUZ12 ADIPOR2 RUNX1 TP53 POM121 DOT1L CBFB MED19 GPR61 GTF2H5 DDX31 CUX1 TADA1 ZWILCH TAL1 SEMA3G UBL4B MDM2 MDM4 SLC7A3 PSIP1 IRF4 TAF5L ZNF592 TADA2B STMN1 IKZF1 MRFAP1 BRD8 MAML1 MBNL1 GAST MEF2A EZH2 ATXN2

Column: mmc3.xlsx-Top_100_Codependencies-Unnamed_12
Genes (101): MPZL1 NFKB1 REG1A VPS54 VPS41 COL16A1 ING3 FAM135B FLVCR1 GJD4 ATRIP TMEM126B CLDN9 PPAN SQSTM1 DNAH5 VPS51 ARHGAP12 SAR1A CENPB DUSP16 TRIM61 LTA4H CEP72 PSMA7 BRD8 ADAMTS7 SOS1 ZBTB38 C16orf86 UBL7 GPR37L1 EP400 APBB1IP MAF NUBPL EPC2 GJD3 HOXD10 TUBA3D TNN UBE2U SLC25A26 CYP2A13 UNC119B PIP4K2A KIF5B EPC1 SETD5 GYG2 PRTFDC1 METTL14 H2BC6 MCL1 JCAD IRF4 PPIE GLIPR1 SVIL EIF2B1 WASHC2C MAX TG GPR158 RBM20 TMA16 ELP6 VPS9D1 AASDH ZBTB14 PPA1 HNRNPK MED13 TTC14 COX16 TFB1M HSPA12B NUBP2 NTMT2 DYNLT4 CCND2 PPP1R15B YTHDC1 PLA2G3 N4BP2L2 FCHO2 MTERF3 ZNF469 ZFP36L2 ANKRD11 KLF7 RAD50 PRKCQ HES1 RTCB MRGBP LNP1 LRIF1 LSM6 ZNF284 VPS18

Column: mmc3.xlsx-Top_100_Codependencies-Unnamed_15
Genes (99): MED13 FASN CERCAM AURKB ZBTB9 EPC1 NDUFB3 GFM1 CENPE NEDD8 ATXN7 NDUFS7 COA4 RBBP7 KATNB1 MRPS17 LIMS1 NDUFS5 ILK BUD13 MRPL3 ZNF253 BAZ1B POLR1F ING3 COX14 CLP1 BUD23 IPO9 HNRNPU AK6 TEDC2 EP400 HEATR1 KTI12 TRAPPC3 DAP3 SUPT7L EGLN2 NDUFB5 PRRC2B BRD8 COA5 SMC4 DNM1 EP300 PDCD2 C9orf78 SUPT20H UBL7 COX7B ANAPC10 P3H2 COA3 INTS12 EPC2 CASKIN2 WWTR1 WNK1 GLI4 SLC31A1 BCS1L SETD5 LSM6 COX6C NDUFAF5 BRD2 CDKN1A KCTD9 RFC4 NDUFA13 RFC5 PPP1R2 HECTD1 FASTKD5 RPAIN ELP5 TSC22D2 RMP64 WDR46 TXNL4B COX6B1 TFAP4 CRKL SNRNP35 PSMB6 MRPL30 MRGBP ANAPC11 NELFA ISCU MRPS25 ANKRD11 MRPS33 SRSF9 LCN6 YEATS4 ZNF611 IGF1R

Column: mmc3.xlsx-Top_100_Codependencies-Unnamed_18
Genes (101): NELFA MRGBP LCE1B UFC1 POLR1B RARS1 SHLD2 SRP54 RPA2 TAF1A SMC6 ANAPC10 SLC35G6 RPF2 IGBP1 MAD2L1 YARS1 PDCL3 AGAP6 PSMB7 UBE2I RTF2 KGD4 ABCB7 WDR46 UTP6 CCDC59 SAP30BP LSM5 ZNF407 ORC5 HAUS2 ABCE1 H2AC20 SMC4 TRNT1 PMPCB TIMM9 KANSL2 EIF2B4 ITPRIPL1 CDIPT TPRKB SKP1 CENPN NEUROD2 INTS14 EPC2 MED4 BRD8 NGDN METTL14 TTK PCF11 BUD23 NOM1 USP39 POLR1F RPTOR HNRNPA3 NSMCE3 GGPS1 MIS12 TRAPPC3 THOC1 GLE1 NARS1 VN1R4 NPM1 PSMB6 PSMA2 ZNHIT2 AURKB U2SURP RIOK2 CPSF3 DDX27 RBM39 HSPA9 CEBPA HAUS7 ING3 PES1 RABGGTB LSM10 LSM6 EIF3H EP400 TXNL4B DDX24 MST1 RIPK3 ATP6V1C1 NEDD8 SNF8 ZBTB11 UGT2B7 TMA16 CCT8 POLR3F UTP14A

Column: mmc3.xlsx-Top_100_Codependencies-Unnamed_21
Genes (101): CDCA5 MSL1 TADA3 EFNA5 TFB2M TLN1 ITGB5 LRCH3 ERCC2 STK11 CDH2 ITGAV RAPGEF6 HCCS MRPS33 TRRAP POLRMT BICDL2 GATB QRSL1 CYRIB GUK1 PDCL MRPS6 KIF2C KIRREL1 PTCD1 CDC42 MRPL20 VCL PRR12 MRPL22 FASTKD5 MYBL2 PABPN1 TP53BP2 SGF29 MRPS2 SRCAP BSG SUPT20H RARS2 RBBP4 ARGLU1 TAOK1 MSN RAC1 PSMB1 BRD4 EPC2 METTL27 ARL4C CREBRF NEDD9 MRPL35 MRPL37 UQCRC2 KANSL2 PTPN14 MRPL40 MRPL54 MRPL23 NRP1 PTK2 PTCD3 LZTS1 LARS2 TARS2 ARHGAP35 MDM2 MAX MRPS14 ATXN7L3 MED12 TWNK PRRC1 MRPL21 TADA2B MRPS25 LATS2 MRPS26 PRKRIP1 DPH6 VARS2 SARS2 RFC2 ELMO2 CHCHD4 FARS2 ARF4 SBF1 FERMT2 EAF1 MAU2 PSMD7 SOCS3 SLC2A1 MRPL39 RPL23A UQCRB PAX8

Column: mmc3.xlsx-Top_100_Codependencies-Unnamed_24
Genes (101): TFB1M PDK2 TMUB2 RPUSD3 CFAP97D1 RSAD1 HAP1 LSMEM1 MRPL37 TMEM235 SCO2 FERMT2 SMG8 COA7 MRPS17 TLCD1 GLI4 WARS2 CEP112 BCS1L PRORP MPP3 DBF4B HSPB9 PTCD1 PARS2 GATC OSBPL7 RBFA SPAG9 MRPS27 SAMD14 P4HB LARS2 MRPS6 ACSF2 LRRC46 ADAM11 SGCA GFM2 PPM1D MRPS14 VEZF1 AANAT COX6C TP53BP1 GTPBP8 EARS2 TEPSIN HSF5 MTG1 NME1 MTMR4 TWNK DDX28 MRPL21 ASPSCR1 CDK3 PTK2 H3-3B FKBP10 PRR11 KRTAP22-1 GPR142 VARS2 ATXN7L3 NUDT16L1 MRPL17 ATM LGALS3BP MYCBPAP BTBD17 FAM171A2 MRPL39 UNC119 SCPEP1 MRPS11 DCAKD DARS2 MARS2 EIF1 CARS2 SLC38A12 MBTD1 PAQR4 ANKRD40 MDM2 NT5C SCO1 PGBDF MRPL18 TFB2M NME2 POLG HSD17B10 MRPS16 MKS1 RAB37 CEP95 COX16 TOM1L1

Column: mmc3.xlsx-Top_100_Codependencies-Unnamed_27
Genes (101): SAP30BP EXOSC3 TAF1A TAF2 ARGFX MMS19 RPA2 SMC6 AURKB TARDBP LARS1 ZNF695 POLR1F TPRKB PPWD1 ZACN EEF1B2 EPOP ZNHIT2 FAM193B RIOK2 SKIC8 PSPC1 DEXI COPB2 ILF3 CDIPT ACTR6 UTP6 TUBA4A RPF2 UTP14A C17orf58 ATP6V1G1 UBE2N CENPN PRMT1 NELFCD KLLN RFC5 GLE1 GAR1 EXOC8 SACM1L CENPW DMAP1 ASIC4 RARS1 DDX24 SF1 EIF3G ORC5 SART1 UFC1 VPS72 H2AC20 LLPH NGDN IGBP1 TIMM9 PSMA2 PYM1 GGTLC2 MKRN1 CCDC78 YEATS4 PANK3 SPMIP3 ELP2 PIH1D1 MIS12 WDR75 NEUROD2 PGAM1 METTL14 FIP1L1 PPP1R15B COPS9 CACTIN RTCB PDE1B CARS1 GTF3C6 WDR46 NEDD8 GGPS1 WDHD1 ACTL6A SNF8 RABGGTB HSPA6 CIMIP2A CCDC30 RAP2A RAB11A RPL26L1 G6PD GAPDH NDUFAF8 ESF1 ISL1

Column: mmc3.xlsx-Top_100_Codependencies-Unnamed_30
Genes (100): RPL35 KDM8 MUTYH TRIR IGBP1 CDIPT SNRPA RPAP1 SGCE HOXA5 RPL21 TARDBP RPP38 CDK7 HAMP RBBP5 ZBTB12 PANK3 TPM4 ATAD3A RPL36AL YEATS4 PKP2 FAM133B PARK7 RWDD3 RPL26L1 ZNF143 DEXI ELP2 UTP4 ZNF492 YWHAZ TRAPPC13 CCDC47 AP1M1 DPH2 DRG2 VPS45 GGTLC2 EMC6 EEF1B2 POLR3H SMARCA5 ORC5 DPY30 E4F1 RBMXL1 ACTL6A CPAMD8 GTF3C5 WDR18 RFC5 GFER ZNHIT1 PPWD1 IFT38 PHF23 ACTR6 HSCB BRICD5 SEH1L KLHL21 PWP2 RNF40 ZCRB1 LRP5 HECTD3 GTF3C6 SPTLC1 DEFB115 TXNRD1 VMA12 CCNB1 DMAP1 GYS2 G6PD SRCAP SCAF4 EXOSC5 NELFB VPS72 CASS4 REM1 CARD11 AIRIM TNNT2 DNLZ RBSN PGK1 TOR2A ILF3 SLC25A46 PSAT1 RCC1 TIMM9 PRMT1 PAK1IP1 NTF3 SEM1

Column: mmc3.xlsx-Top_100_Codependencies-Unnamed_33
Genes (101): RPL26L1 HMGXB3 TMEM183A AP5S1 GNB1L ING3 ARMH1 YWHAZ MXRA7 ZCRB1 ACTR6 GTF3C4 VPS72 PPP2R2A VMA22 KITLG EMC6 FBLIM1 DOHH POLR3H COQ10B PQBP1 IPMK CTDSPL2 TRMT61A MNAT1 TNNT2 METTL3 MMS19 KLHDC8A SLC25A46 TRIM10 ZNF492 CMTR2 KRT10 NDUFAF8 FAM133B ILF3 NDUFS5 BRD2 PCK1 ACTL6A SOD1 UBQLN4 SF3A3 DCAF6 NBPF3 ACKR4 SNRPA HSCB DNLZ TRIR DNTTIP1 SPCS2 TRMT6 CCNB1 ZNHIT1 EEF1B2 RBMXL1 HMGB3 CFDP1 MCMBP SLC6A17 RPRD1B CR1L PPWD1 ARGFX SMC5 NELFB CPNE5 KDM8 E4F1 DMAP1 DPH5 BLTP3B NELFCD DPY30 LYRM4 DSCC1 PGK1 TSR1 SRCAP GTF3C5 DCHS1 VMA12 METTL14 DNAJC2 YEATS4 SMIM3 CFAP20 IFT38 NME2 CPNE7 DR1 HSPA4 LCMT1 RBBP5 EGLN2 GEMIN6 ELOF1 TIMM10

Column: mmc3.xlsx-Top_100_Codependencies-Unnamed_36
Genes (100): BCL2 NNMT BRPF1 KCNIP1 LMOD3 POU2AF1 AQP7 BRD8 KAT6B AGPS PSAT1 RBP3 KMT5B SLC30A10 APPBP2 EZH2 VARS1 PRDM15 JPH1 MED19 SUZ12 CFAP97 DR1 MED23 STYX MEN1 LYSMD2 ATRX ARID1A PHLPP1 ASH1L TRA2A EFCAB5 ESPL1 ATF7IP EED ADCYAP1R1 IMPG2 JADE1 TOP2B PDGFRB KMT2A MED16 CD70 LSM6 AP1M1 WIPF3 ZFAT HDGFL2 ZNF143 IGF1R MLLT1 PSIP1 BPI PRIMPOL KAT6A ZMYND8 MED10 TBC1D16 DOT1L MRGBP ING5 IRS1 ZNF704 JADE2 DARS1 C8G GSE1 DTX1 MAPK1 DNALI1 MLLT10 SYMPK NIN MED24 DRAP1 ARHGAP45 ATG2A BRD1 FAH LSM3 ANTXRL MEF2C ARHGAP30 ZFP64 ACOT4 MED29 CABIN1 ING4 PCGF5 TCF3 KAT7 DNTT PLAGL1 MEAF6 ANAPC15 RER1 ZFAND5 ZNF592 SPATC1L

Column: mmc3.xlsx-Top_100_Codependencies-Unnamed_39
Genes (101): NSMCE3 ALG11 RCC1 THOC3 COX17 HCFC1 H2AC4 CSE1L ANXA2R ISY1 POLR3A LTV1 RUVBL1 C8orf33 INTS11 PSMD14 KRTAP9-9 IGFBP3 DDX27 NDUFS3 DDX20 NCBP1 CENPF YARS2 PSMC1 DAD1 NUP160 COX11 EXOSC9 SMC1A CHORDC1 ESF1 PSMA1 IMP4 UBL5 POLR1F LCE1B CHEK1 RPL22 YJU2 EEF1G SMU1 ERH CATSPERG POLR1B CCT3 PLRG1 TSFM RHOQ POLR2E RIPK3 XAB2 LSG1 ANAPC10 PDRG1 PSMB2 PRPF38A AFG2B SNRPF NARS1 MOB4 COPB2 TTK SF3B6 POLR3K EXOSC5 ARMC7 SRP54 NGDN PSMA2 H2BC11 H2AC20 UTP14A PHF5A KRT18 PSMG3 TRAPPC3 PSMA6 RPL27A RPL21 MAD2L1 RIOK2 GGTLC2 RALGAPA2 CENPN NAGPA WDR46 COPS6 EEF1A1 SNRPD1 RARS1 HAUS7 H3C13 SEC13 NSF AGAP6 EIF6 ZNF479 PCID2 PREB NUP58

Column: mmc3.xlsx-Top_100_Codependencies-Unnamed_42
Genes (100): ADAMTS3 EYA1 POLR2I LYPLA1 CPVL GPR173 H2BC8 TGFBR3L RPL8 SLC9A6 LRRC14B ZWILCH ABT1 HMGB1 TMA16 SLITRK2 CTSG AWAT1 SP2 SCRN3 RACGAP1 PTGIS TSPAN6 PLEKHM3 CCNB1 KLHL15 AAGAB TMEM74B TAMALIN TTC13 CHAF1B RUVBL1 FAM91A1 FUBP1 MAP2 ZSCAN1 NAT2 PPP2R1A NR0B2 RPL36AL TRAF6 ANLN TRIM58 SIRPG SHC2 EFTUD2 INTS5 RUVBL2 DCDC2B BTF3 C11orf58 RAMAC MDK FAU RPS25 SLC7A3 POLR2D WDR33 DSTN POU2AF1 POLR2L AKAP14 GPATCH1 SLC16A8 PRPF31 AWAT2 PAFAH1B1 FCRL6 POLR2H CDK5RAP2 NSFL1C EXT2 PCDHGA3 NUDT1 SNX31 PDYN ANKRD33 PCED1B HEXD XYLT2 GSS RPL21 MAP4K2 SF3A2 HBQ1 GPR82 PRNP IRF8 TMOD2 RPP40 INTS8 RCC1 TCF3 IKZF1 COL4A6 ENPP6 CLSTN2 UBL4A PC PPP1R8

Column: mmc3.xlsx-Top_100_Codependencies-Unnamed_45
Genes (101): TTF1 SPRTN GTF2E2 MED4 CHMP3 ORC3 CENPN LLPH SDAD1 KNL1 COX11 FAM193B NOL6 TAF2 TMEM79 RIPK3 ELOC PSMA2 NGDN PPIE NEDD8 UFC1 UTP25 PLRG1 EIF3G SLC25A3 CENPL NELFCD TUBA4A ORC5 ZNF479 ARGFX SMR3A ASH2L LIN52 MIS12 USP17L10 SMC6 CDC73 ATP6V1C1 MED27 RARS1 TAF1A ANAPC10 LSM6 VPS72 PES1 C9orf78 HAUS2 YARS2 COPS3 H2AC20 PDCL3 WDR75 LSM5 SKP1 NDUFAF8 SLC35G6 CSE1L ABHD11 GTF2F1 DGCR8 ATP6V0D1 POLR3F HOXC10 EIF2B1 ISY1 PSMB6 RPA2 WDR33 TTK SHLD2 PSMA4 LCE2A RTF2 TAF1 UTP6 UTP14A NCAPH MST1 ABCE1 CWC25 USP39 LCE5A DHX38 NSRP1 POLR1F PKD1 TPRKB LARS1 MAX RPF2 CYC1 POLR1B MCRS1 HNRNPL PCID2 ZNHIT1 ISCU LCE1B RAP2A
